Paper: PMC3378616
Gene lists read by software from the paper's tables and supplementary files (Rummagene). Names were converted to human gene symbols, whatever the organism studied; row order is not kept.

Column: pone.0038833.s003.xlsx-Lineage_specific_genes-Table_S2_-_The_list_of_lineage-specific_genes
Caption: during adipogenesis, 126 during osteogenesis and 203 during chondrogenesis. The genes are listed in **Table S2**  The list of lineage-specific genes. (XLSX)  Click here for additional data file
Genes (56): TRPC4, PAK1IP1, RPS3, MAOA, CBX5, TNFRSF11B, RPL6, RPL39, TIMP3, AOX1, RPL29, GLUL, AKR1C2, NR1H3, COMP, LAMB1, VAT1, FAM133B, ECH1, ACACB, PTGR3, NNMT, VIM, FZD6, MAP1A, DRC9, STMN1, RPS3A, IDH1, CRISPLD2, RPL3, SOD2, RPS16, ABCC1, JMJD6, AKR1C1, PSMC3IP, RPL12, TRIM59, SERPINF1, REXO2, RNF24, KIR3DL1, RPS5, CNOT3, HTRA1, FADS1, AKR1C3, EEF1G, SERPINB6, S100A11, LYRM2, RAB11FIP1, EEF1A1, FKBP7, EVC

Column: pone.0038833.s003.xlsx-Lineage_specific_genes-Unnamed_1
Caption: during adipogenesis, 126 during osteogenesis and 203 during chondrogenesis. The genes are listed in **Table S2**  The list of lineage-specific genes. (XLSX)  Click here for additional data file
Genes (150): HEG1, DAB2, ALPK2, ACTR3, CHMP2A, HMGB1, AEBP1, COPG1, ACTB, STING1, HJURP, DYNC1I2, IL32, TAF15, PAMR1, PSG5, KCNK2, ANP32E, GREM2, ADAMTS6, CEMIP, SERPINE1, NIBAN1, PRR11, DSP, KIF20A, CALU, SLC44A1, NID1, RHOA, IGFBP4, ANGPTL4, MAD2L1, TRMU, LRRC59, LRRC2, MED14, AP2M1, FTH1, CAVIN1, YWHAZ, ANLN, RANBP3, S100A16, FLNC, SH2D4A, PDLIM7, CD63, CCNB1, DUSP3, EMP3, PODXL, G2E3, RAB3B, ARPC5, MGLL, ACTC1, PBX3, TPX2, PPP2R1A, SLC7A1, MALL, FKBP5, RHOC, MYH9, ECM1, MXRA5, MYL12B, TOE1, HSPB7, CENPM, MCM5, ISLR, SSX2IP, DIAPH1, CRABP2, EXOSC9, NSD2, TPM1, ASF1B, TUBB6, SH3BGRL3, SAE1, FRMD6, AXL, ACTG1, KIF23, IGFBP3, NUSAP1, TUBA1A, LMNA, PKM, TNRC6C, MCM7, CORO1C, PLP2, KDELR3, CCND1, HSD3B7, UCHL1, SRPX, ANXA1, CFL1, C12orf75, KIRREL3, GTF2F1, SERTAD2, PRPS1, DPT, PON3, MYOF, CALM2, NCAPG2, GLIPR1, SMS, CORIN, TUBA1C, ACTN1, MED15, USF2, CCN2, TPM3, PLIN3, TOMM22, NTM, YIPF5, SBDS, MT1E, CEP85, CKS2, EXT1, MCM4, ATP2B4, GREM1, MSN, CCDC80, CDCA8, TAGLN2, EFEMP2, TTLL12, SHROOM3, RRM1, ADAM9, ITGB1, TUBA1B, CENPK, PPP1R18, MELK, C1R, LMO7

Column: pone.0038833.s003.xlsx-Lineage_specific_genes-Unnamed_2
Caption: during adipogenesis, 126 during osteogenesis and 203 during chondrogenesis. The genes are listed in **Table S2**  The list of lineage-specific genes. (XLSX)  Click here for additional data file
Genes (60): TIMP3, FZD6, ABCC1, CBX5, RNF24, MAOA, VIM, MAP1A, NR1H3, PAK1IP1, JMJD6, IDH1, AKR1C3, RAB11FIP1, RPL3, LAMB1, CNOT3, RPL39, NNMT, S100A11, RPS5, HTRA1, FTH1, KIR3DL1, RPL6, FKBP7, AKR1C1, MGLL, RPL29, REXO2, SERPINF1, DRC9, RRM1, RPS16, PTGR3, GLIPR1, RPS3, RPL12, RPS3A, LYRM2, FADS1, TNFRSF11B, STMN1, ECH1, EVC, EEF1A1, TRIM59, AKR1C2, SOD2, TRPC4, PSMC3IP, FAM133B, ACACB, AOX1, GLUL, COMP, EEF1G, CRISPLD2, VAT1, SERPINB6

Column: pone.0038833.s003.xlsx-Lineage_specific_genes-Unnamed_3
Caption: during adipogenesis, 126 during osteogenesis and 203 during chondrogenesis. The genes are listed in **Table S2**  The list of lineage-specific genes. (XLSX)  Click here for additional data file
Genes (146): TOMM22, TRMU, SH3BGRL3, PDLIM7, MAD2L1, TUBA1A, CFL1, MELK, ANLN, FRMD6, PPP1R18, EXT1, LRRC2, ANGPTL4, SRPX, CCNB1, IGFBP4, ITGB1, AEBP1, ISLR, NID1, KIF23, HMGB1, PLP2, S100A16, LMO7, YWHAZ, CHMP2A, HJURP, RAB3B, HSD3B7, TOE1, EXOSC9, PODXL, DUSP3, SLC7A1, TUBA1C, DIAPH1, CORIN, EFEMP2, MSN, PRPS1, ADAMTS6, CORO1C, SERTAD2, CKS2, DAB2, MYOF, PAMR1, SLC44A1, PBX3, COPG1, TAGLN2, TTLL12, SH2D4A, PPP2R1A, PKM, MCM5, NCAPG2, MCM4, HSPB7, PRR11, MXRA5, ACTR3, CENPM, ARPC5, SHROOM3, TUBB6, CEP85, PLIN3, TUBA1B, ACTN1, AP2M1, ACTC1, NUSAP1, ASF1B, TNRC6C, NSD2, EMP3, KCNK2, RHOC, FKBP5, CRABP2, C12orf75, G2E3, GTF2F1, RANBP3, CALU, ECM1, IGFBP3, USF2, CENPK, MT1E, FLNC, SAE1, ANXA1, TAF15, MYH9, DPT, TPM1, SERPINE1, ACTG1, CCN2, UCHL1, AXL, ACTB, DYNC1I2, NTM, GREM1, C1R, DSP, CCDC80, ATP2B4, SBDS, ADAM9, MED14, KDELR3, CCND1, RHOA, PON3, TPM3, MCM7, CEMIP, SMS, YIPF5, HEG1, LMNA, LRRC59, TPX2, PSG5, STING1, ALPK2, MED15, MYL12B, IL32, CDCA8, GREM2, CALM2, NIBAN1, ANP32E, MALL, CAVIN1, SSX2IP, KIRREL3, KIF20A, CD63

Column: pone.0038833.s003.xlsx-Lineage_specific_genes-Unnamed_5
Caption: during adipogenesis, 126 during osteogenesis and 203 during chondrogenesis. The genes are listed in **Table S2**  The list of lineage-specific genes. (XLSX)  Click here for additional data file
Genes (67): SORBS1, PTGFR, MT1E, TXNIP, PDGFRA, PRPS1, TUBA1A, MYOF, REV3L, CEBPD, NTM, STARD13, NAP1L4, ZNF451, PKM, UPK2, PFKP, GREM1, WARS1, SAA2, TCEAL4, CCN4, RAB3B, PDE4DIP, IGFBP3, TIMP3, ZFP36L2, NELFE, TFPI2, TPI1, PLIN2, MALL, TMEM59, TMEM119, SLC7A1, SAMD11, MEGF10, VIM, RASSF4, SAMHD1, IL1R1, NID1, TPM1, MT2A, HLA-E, STMN2, SERPINF1, PSAT1, IGFBP5, MARCKS, ITGA10, SERTAD2, H2AJ, PPP1R3C, TMEM126A, GLIPR1, NNMT, SH2D4A, UCHL1, TMTC1, PDLIM7, GLUL, TNRC6C, RANBP3, PRELP, TRPC4, PODXL

Column: pone.0038833.s003.xlsx-Lineage_specific_genes-Unnamed_6
Caption: during adipogenesis, 126 during osteogenesis and 203 during chondrogenesis. The genes are listed in **Table S2**  The list of lineage-specific genes. (XLSX)  Click here for additional data file
Genes (56): IFITM2, FBLN5, CNR1, DEPP1, DCN, DCAF12, FBN2, DPT, KIR3DL1, FTH1, CRABP2, BTG1, HNMT, EPRS1, GPX3, IER3IP1, CEBPD, ITGBL1, IL10RB, FTL, FBLN1, CALU, MAP1B, H2AJ, ECH1, IFI30, COQ8A, BLOC1S1, ANXA5, CPM, ADAMTS6, DAB2, CYB5A, H3-3B, FGF2, C1QTNF1, APOD, GLRX, CD5, CBLB, MAP1A, FBXL17, CKAP4, CORIN, GREM2, CFD, ADAM12, FXYD5, ADM, FLNC, DPY30, HSPB7, GAPDH, ALPK2, C1S, C1R

Column: pone.0038833.s003.xlsx-Lineage_specific_genes-Unnamed_7
Caption: during adipogenesis, 126 during osteogenesis and 203 during chondrogenesis. The genes are listed in **Table S2**  The list of lineage-specific genes. (XLSX)  Click here for additional data file
Genes (65): MARCKS, ZFP36L2, PLIN2, RASSF4, ITGA10, PRELP, PFKP, GREM1, TXNIP, TIMP3, TUBA1A, TMEM126A, GLUL, PDE4DIP, TPI1, VIM, TFPI2, PODXL, PTGFR, IGFBP5, WARS1, TNRC6C, SH2D4A, SAMHD1, TMTC1, TCEAL4, PDLIM7, NELFE, UPK2, MEGF10, PPP1R3C, NAP1L4, PSAT1, CCN4, ZNF451, REV3L, PDGFRA, SERTAD2, RANBP3, TMEM119, PKM, RAB3B, UCHL1, STMN2, TRPC4, STARD13, MYOF, PRPS1, IGFBP3, TMEM59, MALL, SAMD11, IL1R1, NNMT, MT1E, GLIPR1, SAA2, SLC7A1, SORBS1, NTM, HLA-E, MT2A, TPM1, SERPINF1, NID1

Column: pone.0038833.s003.xlsx-Lineage_specific_genes-Unnamed_8
Caption: during adipogenesis, 126 during osteogenesis and 203 during chondrogenesis. The genes are listed in **Table S2**  The list of lineage-specific genes. (XLSX)  Click here for additional data file
Genes (54): CRABP2, CKAP4, ADAMTS6, CD5, CNR1, CBLB, FBN2, HNMT, CALU, ECH1, FBLN5, GPX3, FLNC, BTG1, FGF2, COQ8A, KIR3DL1, DCN, C1QTNF1, CFD, DCAF12, IL10RB, ITGBL1, ADM, ALPK2, H3-3B, C1R, CPM, FBLN1, FXYD5, DAB2, MAP1A, ADAM12, DEPP1, FTL, CORIN, IFITM2, ANXA5, GREM2, MAP1B, DPT, FTH1, EPRS1, FBXL17, HSPB7, IER3IP1, GLRX, C1S, BLOC1S1, APOD, CYB5A, GAPDH, IFI30, DPY30

Column: pone.0038833.s003.xlsx-Lineage_specific_genes-Unnamed_10
Caption: during adipogenesis, 126 during osteogenesis and 203 during chondrogenesis. The genes are listed in **Table S2**  The list of lineage-specific genes. (XLSX)  Click here for additional data file
Genes (76): NPC2, TMEM43, RASA4, SH3BGRL, RPS16, SH2D4A, WASF2, OXSR1, ENPP2, TIMM10B, SCOC, PTGIS, RPL39, PMM2, RBBP7, THRAP3, LILRA3, VAMP3, CEMIP, SERF2, SSR1, TNFRSF11B, RHOG, COXFA4, RANBP3, PODXL, YWHAH, FKBP1A, LTA4H, ZNF75D, MCM7, TMEM47, RNASEK, RHOC, NAV1, EIF1, PABPC4, DKK1, TBCA, PLIN2, NR3C1, RPS27L, TIMP3, RAB3B, PTPN21, TLN1, SASH1, RPL36AL, ZNF185, PPP2R1A, RHOA, PRKDC, LMNA, PPP1CA, COPS6, CNPY2, RPL30, LUM, TFPI, SH3BGRL3, SEC61B, SERINC1, TMEM165, TSEN54, COX7A2, FKBP7, TMBIM6, PKM, JAK1, RPL26, MYOF, HSPB7, TXNDC17, EIF3C, RAB1B, SNRPF

Column: pone.0038833.s003.xlsx-Lineage_specific_genes-Unnamed_11
Caption: during adipogenesis, 126 during osteogenesis and 203 during chondrogenesis. The genes are listed in **Table S2**  The list of lineage-specific genes. (XLSX)  Click here for additional data file
Genes (121): EIF3CL, RBM3, PRPF8, NDUFB9, TXNRD1, F3, IFI27L2, NAP1L4, COMMD6, PGK1, GTF2F1, TMEM50A, CITED2, NRP1, ATOH8, C1QTNF3, RPS6, MYADM, EXT1, ARF4, MALL, LASP1, COL8A1, ERLIN1, GGCT, TMA7, PPIB, NDUFA1, DCN, ATP5ME, ECE1, LDHB, ADD3, BMPER, HNRNPF, LAMA4, RAC1, CD151, PLPP3, PABPC1, DIAPH1, NUPR1, ATP5F1B, PFDN5, CAV1, TRPC4, COPE, HEXA, LPCAT3, AXL, DDR2, FKBP8, CCDC80, LAMC1, STC2, RPS25, WHAMM, HYPK, FBXO16, CALU, ENO1, ITGA10, ENPP7, ACTA2, NME1-NME2, MSN, YJU2, CLU, IFI30, DDX21, OST4, AHNAK, IFITM1, PHPT1, CRIM1, RPL32, SELENOH, DDAH1, MGLL, MAP1B, CAT, UQCRH, UQCR11, FAT4, SLC7A1, ATP2B4, HGS, CORO1C, CCN2, GNA14, ATP5MG, ASF1B, NEDD8, C19orf53, EHBP1, RBMX, ATP5F1E, UQCRQ, ARPC3, MCM4, GREM2, NDUFA13, GAPVD1, RPL36, NDUFB2, COL11A1, NDUFA2, TSR1, LARP1, NADSYN1, ISLR, CSRP2, ENG, NDUFB4, ACMSD, CYGB, DRC9, FGF2, IFITM3, ELL2, CLIC4

Column: pone.0038833.s003.xlsx-Lineage_specific_genes-Unnamed_12
Caption: during adipogenesis, 126 during osteogenesis and 203 during chondrogenesis. The genes are listed in **Table S2**  The list of lineage-specific genes. (XLSX)  Click here for additional data file
Genes (52): SSR1, UQCR11, RPS27L, TMEM165, SLC7A1, RPS25, TMEM47, PPIB, RAC1, RBMX, RPL26, SERF2, TMEM43, TMBIM6, SH2D4A, RPL39, TXNRD1, SNRPF, TIMP3, SH3BGRL, RBBP7, RHOG, RPS6, TFPI, PRPF8, RASA4, WHAMM, RBM3, TRPC4, THRAP3, SASH1, SCOC, RPL36, ZNF75D, TXNDC17, RPL32, UQCRH, WASF2, TLN1, STC2, ZNF185, TMEM50A, TSEN54, VAMP3, YWHAH, TBCA, SEC61B, SH3BGRL3, UQCRQ, TNFRSF11B, PGK1, TSR1

Column: pone.0038833.s003.xlsx-Lineage_specific_genes-Unnamed_13
Caption: during adipogenesis, 126 during osteogenesis and 203 during chondrogenesis. The genes are listed in **Table S2**  The list of lineage-specific genes. (XLSX)  Click here for additional data file
Genes (145): PLPP3, F3, DCN, LARP1, ENO1, MCM7, ECE1, PODXL, ERLIN1, GREM2, DDR2, CCDC80, EHBP1, LASP1, PLIN2, COX7A2, CNPY2, IFI27L2, NDUFB2, DKK1, ATP5F1B, ATP5ME, CLIC4, OST4, COPS6, PABPC1, COL8A1, NPC2, RPL36AL, ENPP2, FKBP8, PMM2, ATOH8, MYADM, GNA14, NUPR1, DDAH1, MCM4, EIF3C, C1QTNF3, ENPP7, ATP5F1E, HEXA, ARPC3, CSRP2, NR3C1, NDUFA1, RHOA, CRIM1, PPP2R1A, MYOF, COL11A1, TMA7, ENG, MALL, COMMD6, LPCAT3, PFDN5, RPS16, ACMSD, CYGB, IFI30, PKM, ATP2B4, SERINC1, FAT4, CLU, NEDD8, ISLR, DRC9, EXT1, C19orf53, CCN2, GGCT, EIF1, HGS, CAV1, DIAPH1, OXSR1, PHPT1, RAB1B, YJU2, PPP1CA, PTGIS, NDUFA13, IFITM3, ITGA10, BMPER, CAT, NDUFB9, NAV1, RANBP3, ELL2, PTPN21, ATP5MG, MSN, TIMM10B, RNASEK, CEMIP, COPE, JAK1, LAMC1, PABPC4, FKBP1A, RHOC, LILRA3, LAMA4, COXFA4, NAP1L4, CITED2, HSPB7, LTA4H, FKBP7, NDUFB4, MAP1B, RPL30, NDUFA2, CALU, CORO1C, IFITM1, AXL, AHNAK, SELENOH, NME1-NME2, FBXO16, CD151, ARF4, PRKDC, RAB3B, LMNA, ASF1B, LUM, GAPVD1, HNRNPF, NRP1, FGF2, GTF2F1, EIF3CL, LDHB, MGLL, NADSYN1, HYPK, DDX21, ADD3, ACTA2
